Paper: PMC12764966
Source: Rummagene, which extracts columns of genes from supplementary tables. Genes are given as human symbols even where the study used another organism, and not in the table's order.

Column: 41392_2025_2328_MOESM1_ESM.docx-0-Abbreviations
Genes (180): ACLY, ACSL1, ACSL3, ADRB3, AGPS, AIRE, ANXA2, AR, ARID1A, ATG7, AXL, B3GALT6, BACH1, BAD, BCR, BDNF, BMAL1, BMP7, BMPR2, CALM2, CCDC25, CCL17, CCL2, CCL20, CCL5, CCR2, CD274, CD276, CDH1, CLCF1, CLOCK, COL17A1, COL4A5, CREB1, CREM, CRY2, CSF1, CTLA4, CTSK, CXCL10, CXCL12, CXCL5, CXCL8, CXCL9, CXCR4, DDR2, DKK1, DYRK1A, EFNB2, EGF, EGFR, EIF2AK3, ELANE, ERBB2, EZH2, FAP, FGF1, FGF2, FGF5, FGF9, FGFR1, FGFR2, FN1, G6PD, GABRP, GAD1, GAS6, GDF10, GPD1, GPNMB, GRP, HAPLN1, HGF, HHLA2, HLA-C, HMGB1, HPSE, HSPA1A, IDO1, IL17A, IL18BP, IL27, IL6, IRF6, ITGA5, JAK2, JUN, KCNN4, KDR, LAIR1, LCN2, LDHA, LGR5, LILRB1, MAP1LC3A, MAPK7, MARCO, MBL2, MC5R, MERTK, MET, METTL3, MICA, MIF, MMP7, MMP9, MMRN1, MT-CO2, MUC1, MUC4, NDRG1, NFE2, NGF, NGFR, NOS2, NR4A1, OPN1SW, PDGFD, PER1, PGF, PKD1, PLAGL2, PLEK2, POM121, PRC1, PSENEN, PTEN, PTK2, PTPN6, PTTG1IP, QSOX1, ROR1, ROR2, ROS1, RUNX1T1, SCUBE2, SERPINE1, SERPINE2, SETD4, SHH, SIAH2, SLC1A5, SLC27A3, SLC38A2, SLIT2, SMAD3, SNRPE, SOCS1, SOX2, SOX9, SP1, SPP1, SRC, STAT1, STAT3, STING1, STK11, SYK, TACR1, TFE3, TFEB, TFF2, THPO, TLR4, TLR7, TLR9, TNFSF11, TRAF4, TREM2, TRIT1, TRPV6, TSC22D3, UBTD1, ULK1, USP10, VEGFA, YAP1, ZDHHC5, ZEB1, ZEB2
